Paper: PMC4333391 (part 2 of 4)
Source: Rummagene, which extracts columns of genes from supplementary tables. Genes are given as human symbols even where the study used another organism, and not in the table's order.

Column: supp_gku1340_nar-00947-x-2014-File013.xls-Cluster_10-gene
Caption: SUPPLEMENTARY DATA
Genes (106): ACCS ADNP2 AIF1L ANXA1 ARL2 ATP2A2 ATP9A BCL11A BIVM CCDC50 CCNB1IP1 CD82 CD83 CDKN1A CFAP68 CLIP3 COLGALT1 CSPP1 CXXC5 DCTPP1 DENND5A DHX37 DNAJB6 E2F3 EBPL ECHS1 EIF2AK2 ELOVL5 ERCC1 FDFT1 FSCN1 GALC GMDS GNL3 GNPTAB GPSM1 GYPC HLA-DMB HLA-DPA1 HMGCS1 IGF2BP2 IRF2BP2 IRF8 KATNB1 KCTD9 LAPTM4B LDLR LPAR6 LYL1 LYZ MAP2K3 MGST2 MIDEAS MSI2 MTURN MYDGF NCOA7 NFE2L2 NPM3 PACSIN2 PDE4B PDPR PGD PIEZO1 PLAC8 PLAGL2 PLEKHA2 POLR1C PON2 PPRC1 PPTC7 PRNP PSMB5 RAD23B RASSF1 RCBTB2 RCN1 RIPK2 RNF144A SCARB2 SERPINB1 SIAH1 SLA2 SLC15A4 SLC30A5 SLC7A5 SOCS2 SORL1 SRM STING1 STT3B TARP TM7SF3 TPM3 TRAPPC6A TTC19 TTYH3 TXNDC5 UBE2E2 VCL VPS37B YWHAG ZBED4 ZC3HAV1 ZNF395 ZNF548

Column: supp_gku1340_nar-00947-x-2014-File013.xls-Cluster_11-gene
Caption: SUPPLEMENTARY DATA
Genes (239): ABCB10 ABCC5 ABHD17B ACACA ACER3 ACSL5 ACSS2 ACTR6 ADGRL1 AEN ALDH18A1 AMT ANKRD28 AP3M2 APBB3 APOL3 ARID3B ARID4B ARRDC3 ATP1B1 ATP2A2 ATP6V0A2 B3GALT6 B9D2 BCAT1 BRD1 BRD3 BRI3 BRPF1 BST2 BTBD10 BTF3 BUB3 C2CD2 CACNB3 CAMK2G CCDC106 CCNB1IP1 CD68 CD83 CDH2 CEP41 CHKA CHPT1 CLPTM1 CNPY3 COQ10A CORO1B CR2 CRAMP1 CSF2RA CTSC CXCL8 DPH2 DUSP14 DUSP23 DUSP6 DVL3 E2F5 ENTREP3 ERN1 EXO5 EXOSC3 FAM234A FASTKD4 FBXO28 FKBP11 GABPB2 GADD45A GAMT GART GGA3 GLB1 GNAQ GPHRB GRAMD4 GRPEL2 HACD3 HACD4 HAPSTR1 HAT1 HLA-DRB4 HMBOX1 HMGXB4 HNRNPU HPS6 HSD17B8 ICA1 IFTAP IL17RD IMPDH1 INO80 IP6K1 IRF2BP2 IRS2 ITGA5 KLHL5 KLHL8 KLHL9 KMT2E KPNA1 LAX1 LGALS3BP LIMS1 LMOD3 LSS MACROH2A2 MAP1S MAP4K4 METTL1 METTL26 MFAP1 MGAT2 MGST3 MIGA1 MIOS MLF2 MMD MRPL50 MRPL52 MT2A MTMR12 MTRR MYC NAA60 NGDN NIN NINJ1 NIPSNAP1 NPC1 NSFL1C NSUN4 NTPCR NUBPL NUP50 OAT OPN3 PADI4 PAG1 PAK1 PAM PANK2 PARP14 PDCD2L PDPR PEA15 PEMT PER2 PIK3R1 PIM3 PIP4P1 PKM PPP2R3C PPP3R1 PRMT2IP PRXL2A PSMG4 PTP4A2 QSOX1 QSOX2 RAVER1 RERE RFX1 RGPD8 RILPL2 RNASEH1 RNF144A RPL14 SAMSN1 SCO2 SEC24B SIAH2 SIL1 SIRT1 SIRT5 SKAP2 SLC25A15 SLC35E1 SLC50A1 SLC71A2 SLU7 SMARCD2 SMIM14 SNAPC2 SORL1 SPAG9 SPN SSNA1 STAT4 STOM SULT1A4 SUSD1 SYT11 TAGLN2 TARBP1 TBC1D9B TCP1 TENT4B TGIF1 TGIF2 TMEM115 TMEM44 TMEM60 TNFAIP1 TNFRSF1A TNFSF14 TNRC6A TP53INP1 TRAK1 TRIM13 TRIP6 TRMT1 TSEN34 TTC27 UPF3A USP36 USP49 VAV3 WDR33 WDR43 WDR46 WWP2 XRCC2 ZBTB34 ZC3H12A ZNF17 ZNF219 ZNF223 ZNF329 ZNF419 ZNF439 ZNF443 ZNF483 ZNF550 ZNF593 ZNF614 ZNF615 ZNF786 ZRANB2

Column: supp_gku1340_nar-00947-x-2014-File013.xls-Cluster_12-gene
Caption: SUPPLEMENTARY DATA
Genes (213): ABCE1 ABRAXAS1 ABRAXAS2 ACAD11 ACSS1 ADD3 AFTPH AKIP1 ANKRD12 ANXA5 AP5M1 APBB3 ARHGAP1 ARHGAP21 ARHGAP25 ASAP1 ASF1A ASNS ATAD1 ATG4C ATP1A1 ATP5PB AXIN1 BAX BAZ2B BRD8 BRWD1 BSG C1orf162 CCBE1 CCDC125 CCDC88C CCDC92 CCDC93 CDC42SE2 CERK CFAP74 CHKB CLDN15 CNBP CNOT4 COPS7A COX10 CST3 CUL5 CYBA D2HGDH DAGLB DDX10 DENND4B DGKD DIS3L DNAAF5 DNAJA4 DNPH1 DTWD2 DUSP2 DYM DYNLL2 EIF4E3 ELMO2 ELP3 EML4 ENTR1 FAM53B FBXO31 FBXO34 FBXW11 FKBP14 FLOT1 FMC1 GABPA GAPVD1 GLRX3 GNPDA1 HECTD4 HIBADH HSF2 IFNGR1 IFNGR2 IFRD1 INPP5D IQGAP1 ITPRIP IVNS1ABP KAT2A KATNA1 KHNYN KIF5B KLHL12 LARP1 LEO1 LZTR1 MAN2A1 MAP1LC3B MAP2K4 MFSD6 MGME1 MIB2 MITD1 MRPL35 MRPL39 MTIF3 MTR MZF1 N4BP2 NDUFAF5 NEMP1 NLRP8 NMRAL1 NSG1 NUP42 NUP43 OAT OBI1 P4HTM PAAF1 PAN2 PARP9 PCF11 PDE6D PELP1 PGLS PGS1 PHF13 PHF19 PHKB PIAS1 PIP4K2B PNPO POC5 POFUT2 POMGNT1 PPIG PPP2R2A PPP2R5C PPP3CC PRMT3 PSMB9 PSMD1 PTPRA RAB24 RANBP3 RECQL RIMOC1 RIOK2 RNF4 RNF44 RPAP3 RSBN1 RYBP SAR1B SC5D SCAF4 SCAMP3 SDCBP SDHAF3 SEC24B SELENOW SEMA3E SENP7 SERF2 SH3BGRL3 SHOC2 SIDT2 SIK1 SLC35E1 SLC66A3 SLC9A1 SMN1 SMYD2 SNF8 SP3 SPTLC1 SRBD1 SSBP3 STAG1 SUN1 SVIL TBC1D14 TCEA2 TCIRG1 TDP1 TMEM175 TMEM219 TMEM267 TYSND1 UBAC2 UBE2V2 UBE2Z USF2 VAMP5 VPS35 WAPL WDFY1 WDR37 WIPF1 WRN XAB2 YME1L1 ZBTB48 ZFAND2B ZMYM6 ZNF217 ZNF444 ZNF451 ZNF529 ZNF627 ZNF689 ZNF721 ZNF738 ZNF827 ZSWIM4

Column: supp_gku1340_nar-00947-x-2014-File013.xls-Cluster_13-gene
Caption: SUPPLEMENTARY DATA
Genes (171): ABCE1 ACADM ACAT2 ACYP1 AEBP1 AKR1C3 AMD1 APIP ARHGAP19 ARL6IP6 ASCC1 ATP23 ATP5F1C ATP5MJ ATPAF1 BAZ1B BLOC1S1 BLOC1S6 BRD8 BRIX1 CACYBP CDK19 CDKN2AIP CDKN2D CDV3 CEBPG CHCHD7 CHD1 CHD4 COMMD4 COPB2 COQ5 COX16 COX17 CPVL CTCF CUX1 CYB5A DAPK1 DCXR DDX47 DEK DERA DESI2 DPM1 DYNC1I2 EDEM1 ENOSF1 ETFA ETV6 EWSR1 EXOSC9 EZH2 FAF1 FAM111A FXR1 GFI1 GTF2H5 GTF3C5 H1-0 H1-2 H2BC21 HINT2 HIRIP3 HLTF HMGB2 HMGCR HNRNPAB HNRNPUL1 HSPA14 IDH3A ING2 INSIG1 INTS1 IRF2BPL ITGA4 KCTD20 KIF2A LARP7 LBR LSM3 LSM7 LYRM1 LZTFL1 METTL5 MPHOSPH10 MRPL13 MRPL21 MRPS18C NASP NDUFB6 NIF3L1 NIFK NKD2 NUDT21 NUDT5 NUFIP2 NUP107 NUP133 NUP153 NUP214 NUP37 ODF2 PAXIP1 PDCD10 PDSS1 PDXP PELI2 PHF5A PI4K2B PLGRKT POLD2 POLR2B PPP1R14B PPP2R3C PPP4C PRDX3 PRIM1 PRPF38A PSIP1 PSMA3 PSMA4 PSMD12 PSMD14 PSMD6 PTPN2 RAD21 RAP1GDS1 RBBP4 RBX1 RCAN1 RCSD1 RFC4 RFWD3 RMI2 RPL26L1 RTN3 RUFY3 RUSC1 SAC3D1 SKP1 SLBP SLC38A2 SLC41A3 SNRNP25 SNRNP40 TACC3 TAF2 TBC1D15 TCF12 TCF3 TCFL5 THYN1 TIMM23 TMEM106C TMEM126B TMEM71 TOPBP1 TPGS2 TRA2A TRIM28 U2AF1 U2SURP UBASH3B UQCRC1 USP1 USP7 VAT1 VRK3 YOD1 ZWILCH

Column: supp_gku1340_nar-00947-x-2014-File013.xls-Cluster_14-gene
Caption: SUPPLEMENTARY DATA
Genes (126): ABCA7 ABCD3 ABTB1 ADAM10 ADD3 AKAP7 ANAPC10 ANKRD46 ANO6 ANTKMT AP4E1 ARAP2 ARHGEF1 ARID3A ARID5B ATP6V0A1 BCL9 BIRC2 BMAL1 CAPRIN2 CCDC91 CD38 CDK5R1 CILK1 CMTM8 CMTR2 CRYZ CSAD CTC1 CWF19L2 CYB561D1 CYP4V2 CYTH2 DGKQ DTX2 EVI2A FBLN2 FBXL12 FBXO28 FBXO8 FHL2 FIG4 GRK5 GSDMB H2BC5 HDAC7 HPS3 IDNK IER3 IFI27L2 ING3 IPO8 ISCU KBTBD11 KLF12 LARP7 LCLAT1 LRP10 LRRC1 LTN1 MAP6D1 MAPK13 MCEE MGAT4A MIB2 MKNK1 MMUT MTHFD2L MTRFR MTSS1 MVB12B MX2 N4BP2L2 NDFIP2 NTRK1 OMA1 ORC3 OSBPL5 PCSK5 PEX2 PHYKPL PIK3C2B PLCH1 PMM1 PNPLA7 PTP4A2 PTPN12 PTPN22 PXYLP1 RASGRP1 RIC8B RNASEL RTBDN SERGEF SLC16A10 SLC7A6 SNTB2 SP4 SPPL2A STAG1 STK11IP STX2 STXBP3 SUCLG2 SYTL3 TAF12 TAF5 TBC1D20 TCF7 TDP1 TEX10 TMX3 TOP6BL TRIP11 TRMO UBA3 UBASH3A VAV1 VIRMA WDCP WDR19 ZNF143 ZNF318 ZNF407 ZNF518B ZNF692

Column: supp_gku1340_nar-00947-x-2014-File013.xls-Cluster_15-gene
Caption: SUPPLEMENTARY DATA
Genes (91): ABTB3 ADORA2A AKNA ASAP1 AXIN2 BIRC2 CCR9 CD3E CD3G CDKN1B CDR2 CENPV CERK CHURC1 CLEC16A DBN1 DDX59 DNAJB2 EPHB6 EPHX2 ETS1 FAM120B FBH1 FBXO38 FSAF1 GADD45B GAL3ST4 GSDMB ID2 IL7R INTS6 ITGAL KAT2B LEMD3 LMBRD1 LRCH4 LTB LTN1 MBD6 MTA3 MYLIP MYPOP NCOA1 NECAP2 NIPBL ORC5 OSBPL5 PARP10 PCMTD2 PHF20L1 PPM1B PPP2R5C PSD4 PTAR1 PTPN7 PTPRA RABEP1 RASA1 RASSF7 RBM38 RESF1 RGS10 RHBDD2 RIMOC1 SAMD9 SBK1 SERPINA10 SGK1 SH2D3C SLA SLAMF1 SLC25A42 SLC7A6 SLC8B1 SPG11 ST3GAL5 STK38 STXBP2 TBC1D31 THEMIS TNFAIP8 TOB1 TPRG1L TRAF3IP3 TRAPPC8 USP24 YPEL3 ZC3H3 ZNF148 ZNF337 ZSWIM8

Column: supp_gku1340_nar-00947-x-2014-File013.xls-Cluster_16-gene
Caption: SUPPLEMENTARY DATA
Genes (41): AQP3 ARHGEF10 ARPP21 BMF C17orf67 CALN1 CD1C CD1D CD1E CD4 CD8A CD8B CEP128 CHD3 CHRNA3 CIB2 CPLX1 CYP2U1 FBLN5 GJB2 GJB6 GLCCI1 IRS1 MAFB MCPH1 NAT14 NFATC3 PAFAH2 PLEKHG1 PTPRM RASD1 RHBDD1 RORC SH3GL3 SH3TC1 SMPD3 STK32B TBC1D19 TJP2 TSHR VOPP1

Column: supp_gku1340_nar-00947-x-2014-File013.xls-Cluster_17-gene
Caption: SUPPLEMENTARY DATA
Genes (133): ABCA1 ACP1 ACTL6A AK3 AKR1A1 APEX1 API5 ARHGAP33 ATP1B3 BCL2L1 BCL6 BTG3 C1QBP CARHSP1 CCT2 CD47 CDC23 CDC25B CDK2 CDK4 CDK5RAP3 CDV3 CFAP20 CHD9 CIAO2A CLNS1A COMT CPSF4 CSE1L CXCR4 CXXC5 DCTN3 DDX21 DHRS4 DNAJB6 DPY30 DSTN EFHD2 ENY2 ETF1 EXOSC6 FAM53C FBXO33 FEM1A FEN1 GAR1 GLIPR2 GLO1 GSE1 GSTO1 GTPBP4 GUK1 H1-10 H2AC18 H2AC19 H2AC20 H2AJ HERC5 HIGD1A HNRNPAB HNRNPH1 IDH2 IFI16 ILF3 IRF1 KDM1A KLF6 LMNB2 LSM3 MAD2L2 MED30 MED4 MIS18BP1 MLLT11 MPC1 MRPL32 MYC MYL6B MYO18A NCAPD2 NCK1 NDUFA12 NDUFA2 NDUFB3 NME4 NOTCH1 NPC2 NSL1 NT5C2 NUCB2 NUCLEOLIN NUDT1 NUP160 NUP205 PLIN2 PLIN3 PRDX1 PRDX3 PSMA6 PSMB2 PSMG2 PTTG1 RAB11FIP1 RAB5IF RALY RCN2 REC8 RPL35A RPUSD4 RSL1D1 SARNP SDE2 SF3B6 SLC44A1 SLFN11 SMARCA4 SND1 SNRNP40 TAGLN2 TBCD TFAM TFG TMX1 TUBA1A TUBA1C TUBB4B TXNDC17 UBE2J1 UBR7 UQCRH VPS29 WDR54 YRDC

Column: supp_gku1340_nar-00947-x-2014-File013.xls-Cluster_18-gene
Caption: SUPPLEMENTARY DATA
Genes (41): ATM BACH2 CCL5 CCR7 CD27 CEMIP2 CLDN1 CLEC2D COL6A3 CTLA4 DENND2D EEIG1 FCGBP FLT3LG FOXO1 GIMAP4 HELZ2 HLA-F ID3 IL16 IL2RB IL32 ITPKB JAML KIAA1671 KLRB1 LRRN3 LY9 MAN1C1 PCED1B PLEKHF1 PTK2 SAMD3 SIRPG SKAP1 SLAMF6 SYTL2 TNFRSF1B TNFRSF25 TOX2 TRABD2A

Column: supp_gku1340_nar-00947-x-2014-File013.xls-Cluster_19-gene
Caption: SUPPLEMENTARY DATA
Genes (57): ADGRG1 ARPP21 ASPM ATAD2 AURKB CCDC34 CCNA2 CCNB2 CDC20 CDC45 CDCA5 CDCA8 CDT1 CENPF CENPN CEP55 CKS1B CKS2 DLGAP5 FBXO5 GAB2 GINS2 GNA15 HJURP HMMR JAM3 KIF11 KIFC1 MAD2L1 MCM2 MCM4 MCM5 MELK NCAPG NOTCH3 NUSAP1 OIP5 PCLAF PCNA PLK4 PRC1 PTCRA PTTG1 PXMP2 RAD51AP1 RBBP8 RFC5 RPL39L SIVA1 SLC29A1 SOD2 TFDP2 TNFRSF21 TOP2A TPX2 TTK UBE2C

Column: supp_gku1340_nar-00947-x-2014-File013.xls-Cluster_20-gene
Caption: SUPPLEMENTARY DATA
Genes (97): ADGRE2 AHNAK ALDH2 ARRDC4 ATF3 BAALC BASP1 BCL2L2 CD34 CFAP119 CHST12 CLDN5 CLEC11A CLIC4 COBLL1 COL24A1 CPXM1 CREG1 CSF3R CTHRC1 CTSG DDAH2 DIPK1B DNMT3B ETNK1 ETS2 ETV5 FADS1 FAH FXYD2 GBP4 GCNT1 GUCY1A1 HACD1 HHEX HK2 HOXA9 HSH2D IFITM3 IGFBP7 IGLL1 IQGAP2 JCHAIN JUP KCNK17 LAT2 LGALS1 LMNA LRRC26 LYN MACROH2A1 MAP7 MBOAT7 MDK MFAP4 MPO MYCN MYO5C NCF4 NEU4 NFE2 NPTX2 NRROS PABPC4L PDLIM1 PLEK PRDM8 PRELID3A PROM1 PTGER2 PTPRD RAP1GAP2 RCBTB2 RNF130 RRAS2 RRP12 RUNX2 SERPINB6 SH3BP4 SHANK3 SNCA SOCS2 SPINK2 SPNS3 TASP1 TESC TFPI TMEM158 TNF TNFSF4 TPM4 TSPAN13 TST UCK2 UGT3A2 UMODL1 VPREB1

Column: supp_gku1340_nar-00947-x-2014-File013.xls-Cluster_21-gene
Caption: SUPPLEMENTARY DATA
Genes (85): ABLIM1 ACTN1 ADARB1 AKTIP APPBP2 ARHGAP9 ATM ATP6V0E2 AUTS2 BCL2 BIN1 BIRC3 BTN2A1 BTN3A2 CABIN1 CD48 CD5 CD53 CD69 CEBPB CNN2 CRLF3 CRTC3 CYTH4 CYTIP DEF6 DYRK2 FAM107B FYN GBP2 GIMAP6 GIMAP7 HCST HLA-F IFI44 IFI44L IRF7 ISG15 JADE2 KLHL3 LAPTM5 LEPROTL1 LUC7L M6PR MAP3K1 MKNK2 MLKL NPTN OAS2 PDE7A PGGHG PIK3CD PITPNC1 PITPNM1 PLA2G4B PLCL2 PLSCR3 PPM1M PPP1R16B PTPRE R3HDM4 RASAL3 RASSF2 RETREG1 RIPOR2 S100A10 SERPINE2 SIPA1 SMARCA2 SP110 STAMBPL1 STAT3 TAP2 TGFBR2 TMC6 TPST2 TRAF5 TRIM22 TRIM4 TTC13 UBE2F XAF1 ZBTB4 ZFP90 ZNF274

Column: supp_gku1340_nar-00947-x-2014-File013.xls-Cluster_22-gene
Caption: SUPPLEMENTARY DATA
Genes (81): ADA CDK2AP1 CDK5RAP3 CDK6 CKAP5 COX7A2 COX8A DCK DDX39A DNAJC9 DNTT DPYSL2 E2F2 EIF4A3 EIF4H ESD EWSR1 FASN GAPDH GLRX GSTO1 GSTP1 HADH HES4 HMGB2 HNRNPM HSPA1B HSPD1 HSPH1 IMPDH2 KIF22 LDHB MACROH2A1 MAL MAPKAPK3 MARCKS MARCKSL1 MAT2A MCM7 MDH1 MIF MYB NAP1L1 NUCKS1 NUSAP1 ODC1 PAICS PEX5 PHGDH PIN1 PSMA4 PSMA5 PSMB3 PSMB7 RAC1 REPIN1 RPA3 RPS27L RRM1 SEC61B SIAH1 SIVA1 SMC3 SPRY1 SSBP2 STMN1 SUMO3 TALDO1 TFRC TIMP2 TKT TSC22D1 TUBB TXN TYMS UHRF1 UQCRHL XBP1 YBX3 YWHAH ZMIZ1

Column: supp_gku1340_nar-00947-x-2014-File013.xls-Cluster_23-gene
Caption: SUPPLEMENTARY DATA
Genes (139): ABCC5 AFAP1L2 AHI1 ALKBH1 ANKDD1A ANKRD13C ANKRD50 AP5M1 ARAP1 ARID2 ASTE1 ATP5F1E BANP BBS4 BBS7 BCDIN3D BUB3 CALML4 CAMK1D CAMK4 CAPS CBX3 CCDC171 CCS CD2AP CDH23 CERT1 CLHC1 COMMD10 CPVL CSDE1 CYB5A CYSTM1 DDR1 DENR EIF5 EMC9 EMILIN2 ENC1 ENO2 EPC1 ERCC6L2 FECH FHL2 FKBP2 GALM GCHFR GLS GMPPB GRAP2 GSR GTF2E1 H2AC6 H2BC12 H4C5 HEG1 HELQ IFI27L2 IFT88 IL17RA INSIG2 INTS1 KIFC2 LBR LCLAT1 LCMT2 LDLRAD4 LIAT1 LRRN2 LYST MAT2B MED31 METTL4 MORC3 MR1 MRPS25 MRPS28 MT1X MTMR2 MTNAP1 N4BP2L1 NSMCE2 NSMF OSBPL8 PBRM1 PBX4 PGM2L1 PIGK PIP5K1C PKIA PLA2G15 PLCL1 POLM PSAT1 PTK7 PTPN22 PTPRC PTPRK PWWP2A QNG1 RAD21 RBM33 RHPN1 RLIG1 RMND5B RNF13 RNF14 SDHAF3 SEC24B SELENOK SERP2 SHLD1 SLC35E3 SMARCAD1 SMN1 SNAPC3 SP4 SSBP3 STAG3 STX2 SUGP2 SYNE2 TAF1B TBC1D22B TBC1D23 TMEM120A TRIM66 TTLL3 UNC119 USP37 USP8 VIPR2 VWCE WDR7 WDR81 YWHAZ ZDHHC13 ZNF322 ZNF438

Column: supp_gku1340_nar-00947-x-2014-File013.xls-Cluster_24-gene
Caption: SUPPLEMENTARY DATA
Genes (83): APBB1IP ARHGEF2 ARL6IP1 ATP5MG B2M BRD2 BUB3 CALM2 CAP1 CCNL1 CCT8 CD247 CD3D CD7 CDAN1 COX6C CREB1 CYFIP2 DNAJA1 DNAJC28 DUSP1 DYNLL1 EEF1G ERAP2 ETS1 EZR FKTN FOS FTL GJC1 GLRX5 GTF3A H3-3B HMGN1 HNRNPM HSP90AA1 HSP90B1 IL18 ILF2 ITGB2 KCNH6 KLF6 LASP1 LTB MX1 MYH9 NFKBIA NUCB1 PDE4C PFDN5 PNPT1 PPP1R15A PSAP RAB5IF RAN RGCC RGS10 RPL12 RPL22 RPL36 RPL7L1 RPS18 RPS2 RPS26 RPS27 RPS9 SHCBP1 SLC16A12 SLC44A4 SNRPG STAT1 SUN2 TMBIM6 TOMM7 TUBB TXNIP UBB VIM WASHC1 YPEL5 ZMAT3 ZNF428 ZNF430

Column: supp_gku1340_nar-00947-x-2014-File013.xls-Cluster_25-gene
Caption: SUPPLEMENTARY DATA
Genes (126): AARS1 ACAP1 ADAR ADD3 ANKRD30B ARHGAP30 BAZ1A C2CD5 C2orf69 CAPZB CCM2 CD79A CD96 CDK10 CEP19 CEP192 CHFR CHIC2 CHTOP CLPTM1L CMTM3 COA1 CRCP CRIP1 CSK CSNK1E CXCR4 DDX51 DIAPH1 DMC1 DNAJB1 DUSP19 ECHDC2 EFR3A EHD1 EID2B EML3 ESYT1 FAF2 FAM117B FBXO11 FKBP5 FLNB GAK GATAD2A GNAI2 GOLGA3 GPBP1 GPSM3 GPX4 H2BC12 HERC1 IGF2R IL10 IRAG2 ITPR3 LPP MAP4K2 MAPK8IP3 MAPRE2 MCMDC2 MED16 METTL21A MRFAP1L1 MXD4 NBPF10 NDEL1 NOSIP PABPC1L PAN3 PARP4 PARVG PHF11 PHRF1 PIP4K2A PLAAT4 PPA2 PPP1R18 PRKCQ PRRC2C PTPN6 PUM2 PVRIG RAB40C RBCK1 RBM33 RPS15A RPS27A RUSF1 SBF1 SCAP SDAD1 SDCBP SFT2D1 SHISA5 SIK1 SLC25A39 SLC25A51 SLC30A7 SMG1 SNRK SPG7 SPTAN1 SQSTM1 SRGN SRP54 STAT2 TAPBP TAX1BP1 TCF25 TGOLN2 TMBIM4 TMEM131L TMEM17 TMEM243 TRAT1 VEGFB WDR59 XPO6 ZDHHC7 ZFP36 ZMYND11 ZNF14 ZNF394 ZNF652 ZNF682

Column: supp_gku1340_nar-00947-x-2014-File013.xls-Cluster_26-gene
Caption: SUPPLEMENTARY DATA
Genes (30): ABLIM1 ALOX5AP ANXA2R CD2 CD6 CHI3L2 DBNDD2 DGKA DOCK10 FCMR FGD3 FYB1 FYN GRAP ISG20 ITK LAT LBH MLLT6 PIK3IP1 PRKCH RBL2 S100A10 SATB1 SLC2A3 SLC44A2 SPOCK2 ST6GAL1 TBC1D10C TOX2

Column: supp_gku1340_nar-00947-x-2014-File013.xls-Cluster_27-gene
Caption: SUPPLEMENTARY DATA
Genes (178): ABCG4 ABL1 ACSBG1 AGBL5 ALDH1A2 AMOTL2 ANKLE2 ANTXR1 AP5M1 APOLD1 ARHGAP11A ARHGAP11B ARHGEF39 ARL5C ATAD5 BAMBI BBS7 BCL7A BMF BUB1B C21orf58 C3orf52 CAMK1D CBFA2T3 CCDC15 CDC25C CENPA CENPL CENPP CETN3 CKAP2 CNIH2 CPA4 CX3CR1 DAB2 DCPH1 DEFA6 DEPDC1B DGKE DIAPH3 DMWD DNA2 E2F8 EEF1B2 EEPD1 EFNB2 ELFN2 ELP4 ERI2 EVI2A EXO1 FA2H FAM167A FAM3B FBXO43 FGFR3 FGR FSTL1 G2E3 GCSAM GIMAP7 GJB6 GPR160 GPR19 H1-5 H2AC12 H2AC17 H2AC4 H2AC8 H2AZ2 H3C12 H3C13 H3C15 H3C3 H4C1 H4C14 HAT1 HEMGN HKDC1 HNRNPLL HRK HYLS1 IFFO1 IRX5 ITGB1BP1 JAKMIP2 JPH1 KCNF1 KCNG3 KCNJ4 KIF23 KIF24 KNL1 KNSTRN LAMC2 LCAT LCK LHFPL2 LINGO4 LMO7 LRRC38 LRRC40 LRRN1 MANEA MCM10 MCM7 MMP11 MNS1 MTBP MTSS1 NDC80 NEIL1 NEK2 NFATC3 NINL NNAT NPPC NUF2 NUP35 PCLAF PIF1 PKMYT1 PLAG1 PLEKHG1 PLPP3 PLS1 PLXND1 PON1 POR POT1 POU4F1 PPP2R1B PRIM2 PRR11 PRUNE2 PSD2 PTCRA PTGDR2 PTK7 PWWP2B RAB28 RAD51 RAD54B RAG1 RASSF6 RCAN1 RDH10 RFC3 RFX2 RIPK4 RNF8 RORB S1PR3 SAXO6 SCN9A SERINC2 SERPINF1 SETBP1 SFMBT1 SIT1 SLC23A1 SLC25A4 SLC48A1 SMC6 SORT1 SPACA9 SPTA1 SRPK2 STMN1 TESMIN TFIP11 TJP2 TSLIG2 UPB1 UQCRB WDHD1 WHRN ZNF423

Column: supp_gku1340_nar-00947-x-2014-File013.xls-Cluster_28-gene
Caption: SUPPLEMENTARY DATA
Genes (140): ALPP AP1M1 ATP2B4 ATP6V0E1 BLZF1 BMI1 BSDC1 C21orf58 CAPNS1 CARM1 CASP3 CASP4 CATSPER2 CBX4 CCDC6 CCNY CD53 CHRNA5 CHSY1 CIAO1 CLDND1 COA8 CRBN CREB1 CREB3L2 CREBBP CSTB CTDNEP1 CYTH1 DCTD DGLUCY DHRS7 DPP7 DUSP22 ECH1 ELMO1 EPN1 EPSTI1 ERAP2 EVI2B FBRS FBXO11 FN3KRP GATD3 GGNBP2 GLTP GNS GPX4 HERPUD1 HLA-DMA HSD17B7 HYPK ICAM2 IL11RA INF2 JARID2 KDM2A LIPA LITAF LPIN1 LRRFIP1 LY6E LYSMD2 MACF1 MAP2K1 MCL1 MLEC MSRB2 MTA1 MTMR10 N4BP2L2 NCLN NIN NOL11 OCIAD2 OSTF1 PABPC1 PAG1 PATL1 PECAM1 PFKFB3 PGM1 PKM PLEKHM2 PNPT1 POGK PPCS PPM1F PRCP PRDX5 PRPSAP1 PTTG1IP QRFPR RAB37 RAB8B RAPGEF1 RBM14 RBM39 RERE RGS19 RNF34 RSRP1 SAFB2 SCD SIK3 SLC66A2 SPEN SPINT2 SPTBN1 SQLE STK40 SULT1A1 TAF10 TLE4 TMED10 TMEM205 TMEM259 TMEM43 TOMM34 TOP1MT TP53INP1 TPD52L2 TRIM44 TRIM8 TSPO TSPYL1 UBA7 UBQLN4 UPK3BL1 UROS VAMP1 VGLL4 VPS41 YRDC ZCCHC7 ZDHHC16 ZNF581 ZNF622 ZNF69 ZSCAN18

Column: supp_gku1340_nar-00947-x-2014-File013.xls-Cluster_29-gene
Caption: SUPPLEMENTARY DATA
Genes (25): BHLHE40 CCND2 CD74 COMMD7 DENND5A FXYD5 GPX1 GYPC HLA-DRA ICOS IFITM1 IFITM2 IGLL1 KLF2 NFKB1 NFKBIZ PRNP RALGDS RUNX3 SELL SH2B3 SLC75A1 STAT1 STAT5A VAMP8

Column: supp_gku1340_nar-00947-x-2014-File013.xls-Cluster_30-gene
Caption: SUPPLEMENTARY DATA
Genes (204): ABCC4 ACTN4 ADAM19 ADISSP AKAP13 ALKBH1 ANTXR2 ANXA2 APOBEC3G ARL14EP ASB7 ATG16L2 ATN1 B4GALT4 BBS2 BCAS4 BCL11A BCL3 BLZF1 BRSK1 C12orf76 C2orf68 CASP1 CASZ1 CCDC102A CD63 CD84 CDC14A CDC42SE2 CDK5RAP3 CDRT4 CLEC4A COQ2 CRK CSNK1D CTDP1 CTNNBIP1 CTSW CXCL8 CYB5D2 CYBRD1 CYFIP1 DDB1 DEAF1 DHRS11 DTD1 DUSP22 DUSP3 EEF1AKMT3 EEF2K EIF2AK4 EIF4E3 ENO3 ERO1A ETV3 FADD FANCE FCAR FTH1 GABPB1 GFOD1 GLB1 GNG7 GOLGA8A GPR183 GRINA HLA-DOA HSCB IFFO2 IFIT3 IL18R1 IPO4 IQCN KCTD10 KCTD13 KDSR KIFBP KLF4 LGMN LRRC8C LSP1 LTB4R LTBP4 LY86 MAP1LC3A MAP2K4 MBOAT1 MCL1 MDFIC ME3 MEGF6 METTL1 MGAT2 MGRN1 MIDEAS MINDY1 MPZL1 MRTFA MSANTD4 MSMO1 MTCL2 MTF1 MYL5 N4BP2 NAAA NFKBIE NHLRC3 NIN NKG7 NPW OPRL1 OPTN OTULINL P2RY11 PABIR1 PARP3 PCCA PDE4B PDIA5 PDXK PGAP3 PICK1 PLCG2 PLD6 PLOD3 POGZ PON2 PPIP5K1 PRCP PRKAG2 PRKCB PROSER2 PRR5 PYGO2 PYROXD2 QTMAN QTRT1 RAB37 RAB5C RASSF1 RBFA RER1 RGPD1 RHOQ RHOU RIMS3 RIPOR1 RNASE6 RNF125 RNF19B ROBO3 RPS6KA4 RPS6KA5 RREB1 RTKN RXRA S1PR4 SCNN1D SCPEP1 SLC16A3 SLC27A3 SLC40A1 SMAD7 SMG8 SPSB1 SPTBN1 SQLE SRGAP3 ST6GALNAC6 STK35 STRIP2 SYNJ2BP SYTL1 TGFBI TGIF1 TMEM91 TNFRSF10B TNFSF10 TNFSF13B TOP1MT TP53INP2 TSPAN33 TSPO VPS41 WDR41 WDR47 ZBTB9 ZFAND6 ZNF134 ZNF189 ZNF296 ZNF320 ZNF324 ZNF358 ZNF577 ZNF583 ZNF613 ZNF627 ZNF74 ZNF783 ZNF791 ZNFX1 ZSCAN16 ZYX

Column: supp_gku1340_nar-00947-x-2014-File014.xls-STEP_1-SYMBOL
Caption: SUPPLEMENTARY DATA
Genes (38): ACTN1 ANAPC10 ARID3A BIRC2 CD8B CDC25B CHFR CHRNA3 COX10 CX3CR1 DENND2D DLL1 FBLN7 FCGBP GZMK HLA-DMA HLA-DQA1 IRS1 ITGB2 LAX1 MOB3A NLRC5 OXCT1 PCCA PDCD1 PIK3CD PLEKHA2 PLPP3 PPP2R2B PRKCA SAMD9 SMAD3 STK32B SYNJ2 TPK1 TSPAN14 UBASH3A ZHX2

Column: supp_gku1340_nar-00947-x-2014-File014.xls-STEP_2-SYMBOL
Caption: SUPPLEMENTARY DATA
Genes (42): ABLIM1 ACTN1 ACVR1 ANTKMT ASAP1 CCDC88C CD3E CPA5 DGKD EPAS1 EVL FBLN7 FHIT GAL3ST4 IL10RA IL7R INTS1 IRF2BPL LSS MAD1L1 MAP4K4 MAPK14 NINJ2 OXNAD1 PCCA PCNX2 PDCD1 PIK3CD PLCH2 PTGER4 PTPRA RBCK1 RERE RGL4 RORA SARDH SPTBN1 TBC1D10C TECPR1 TSPAN14 ZC3H3 ZCCHC14

Column: supp_gku1340_nar-00947-x-2014-File008.docx-0-Table_S1_Primers_used_in_qRT-PCR; supp_gku1340_nar-00947-x-2014-File008.docx-1-Table_S2_Pyrosequencing_primers
Caption: SUPPLEMENTARY DATA
Genes (7): CD3G CD8A ITPKB RAG1 RAG2 TCF7 ZBTB7B

Column: supp_gku1340_nar-00947-x-2014-File012.xls-STEP1-SYMBOL
Caption: SUPPLEMENTARY DATA
Genes (605): ABCC5 ABRAXAS1 ABRAXAS2 ACAD11 ACTN4 ACY3 ACYP1 ADAM8 ADGRA3 ADGRG1 ADGRG5 ADORA2A AFTPH AHNAK AHR AIF1L AIRE AKIP1 AKR1C2 ALKBH1 ALPP ALYREF ANKRD12 ANKRD28 ANKRD30B ANKRD50 ANTXR2 ANXA1 ANXA2 APBB3 ARHGAP33 ARID4B ARK2C ARL16 ARPP21 ASB7 ATM ATP2A2 ATP8B4 BAALC BASP1 BCL11A BCL11B BCL2 BCL3 BIRC3 BIVM BLOC1S6 BLZF1 BMF BRD1 BRPF1 BSG BTBD10 BTG1 C1QTNF4 C21orf58 C2orf69 CACNB3 CALML4 CASP3 CASZ1 CATSPER2 CBX4 CCBE1 CCDC125 CCDC15 CCDC50 CCL3L3 CCND3 CCNE2 CCNL1 CCR7 CCR9 CD1A CD1B CD1E CD2 CD247 CD33 CD44 CD74 CD82 CD83 CD96 CDC14A CDK19 CDK5RAP3 CDK6 CDRT4 CEBPA CEP19 CFAP418 CFAP74 CHRNA5 CHSY1 CLDN5 CLDND1 CLEC16A CLEC4A CLPTM1 CNIH2 CNOT4 COA8 COBLL1 COQ5 CPVL CRCP CREB1 CREBBP CRIP1 CRIP2 CRK CSDE1 CSF2RA CSF3R CSNK1D CSPP1 CST3 CTDP1 CTSG CTSW CUL5 CXCL8 CXXC5 CYB561 CYP1B1 CYTH4 CYTIP CYTL1 DAPP1 DBN1 DDB1 DDIAS DDX51 DENR DGKA DHRS4 DIS3L DMC1 DNAJB6 DNAJC28 DNTT DPP7 DPYSL3 DTWD2 DTX1 DUSP1 DUSP10 DUSP14 DUSP19 DUSP3 DYNLT2B EFHD2 EID2B EIF5 ELP3 EMP1 EMP3 ENO3 ENOSF1 ERAP2 ETS2 EXO5 EZR FADD FAM107B FAM120B FAM167A FBRS FBXO11 FBXO28 FBXO34 FBXO8 FBXW11 FCAR FCER1G FES FGR FHL3 FKBP14 FKTN FMC1 FOS FXYD2 FYB1 GABPB1 GABPB2 GADD45A GAL3ST4 GBP2 GBP4 GBP5 GGNBP2 GIMAP5 GIMAP7 GJC1 GLIPR2 GNAI2 GNPDA1 GOLGA8A GPBP1 GPHRB GPR132 GPR183 GPR68 GPT2 GSDMB GTF2E1 GTPBP4 H2BC21 HACD4 HAPSTR1 HCAR1 HCST HFE HHEX HIBADH HIVEP1 HLA-A HLA-B HLA-C HLA-DMB HLA-DPA1 HLA-DRA HLA-DRB4 HLA-F HLX HMGCR HMGCS1 HMGXB4 HNRNPU HPF1 HPS6 HSD17B7 HSH2D HSP90B1 HSPB1 HYPK ICA1 IFFO2 IFRD1 IGF2R IGFBP7 IGLL1 IL10 IL17RD IL27RA IL7R INIP INKA1 INO80 IP6K1 IRF1 IRF7 IRF8 IRF9 IRS2 ITGA5 ITGB7 ITK ITPKA ITPR3 JARID2 KCNH6 KCTD10 KIF20A KIF2A KIFBP KIT KLF2 KLHL9 KMT2E KPNA1 LAT LAT2 LATS2 LBH LCT LEMD3 LFNG LGALS1 LGALS9 LMNA LMO2 LMOD3 LONRF1 LRRC20 LRRC8C LRRN2 LSP1 LST1 LTA LTB LY6H LY86 LYN MAL MALT1 MAP1S MAP2K3 MAP2K4 MAP3K1 MAP3K8 MATK MBOAT7 MBP MCL1 MCM8 MCMDC2 METRNL METTL21A MFAP1 MFAP4 MFSD6 MGAT2 MGAT3 MGRN1 MGST3 MICAL1 MIDEAS MIGA1 MINDY1 MKNK2 MME MOB3A MPO MRPS25 MRTFA MSANTD4 MSMO1 MT1G MTF1 MTIF3 MTMR12 MTRR MYADM MYCN MYH10 MYLIP MYO3B N4BP2 NECTIN2 NEK6 NFE2L2 NFKB1 NFKB2 NFKBIE NGDN NINJ1 NKG7 NLRP3 NLRP8 NPC1 NPTX2 NRARP NSG1 NUBPL NUFIP2 NUP153 NUP43 NYNRIN OBI1 OCIAD1 OSBPL5 PAAF1 PABIR1 PABPC1 PACSIN2 PAICS PAN2 PATL1 PCMTD2 PDCD4 PDE4B PDE4C PDE9A PDLIM1 PEA15 PER2 PEX5 PGGHG PHF13 PHF5A PHRF1 PIK3C2B PIK3R1 PIP4K2B PIP4P1 PKM PLAGL2 PLAU PLEKHO2 PLXNB2 PMM1 PNKD PNPT1 POFUT1 PPA2 PPP1R16B PPP1R18 PPP2R2A PPP3R1 PPRC1 PPTC7 PRAG1 PRDM8 PRF1 PRKCH PRKCQ PRKDC PRMT2IP PRMT3 PRNP PROM1 PRRC2C PRUNE2 PRXL2C PSMD12 PTCRA PTGS2 PTP4A2 PTPN6 PTPRE PTS PYGO2 QRFPR RAB5C RAB8B RARA RASA1 RASSF2 RBM14 RBM39 RCAN1 REEP5 RELB RFX1 RFX2 RGCC RGPD1 RGPD2 RGPD5 RHBDD2 RHOQ RIMS3 RNF125 RNF19B RNF34 RNF4 RNF44 RPL7L1 RPS6KA4 RPS6KA5 RRAS2 RREB1 RRP12 RSBN1 RUNX3 RYBP S100A10 S100A4 SACK1D SBK1 SCAF4 SCO2 SEMA3E SGK1 SH2B3 SH3BGRL3 SH3BP1 SH3BP4 SH3RF1 SHOC2 SIK1 SIK3 SIRT5 SLC16A10 SLC16A12 SLC16A3 SLC22A16 SLC25A42 SLC25A51 SLC2A3 SLC30A1 SLC35E1 SLC44A4 SLC66A2 SLC71A2 SLC8B1 SLFN13 SMG8 SMN1 SNTB2 SOCS2 SPAG9 SPG11 SPI1 SPN SPON1 SPRED2 SPSB1 SPTLC1 SQLE SQSTM1 SSBP2 STAP1 STAT1 STK3 STK35 STRIP2 SULT1A1 TAGLN2 TAP1 TBC1D10C TBK1 TCAF1 TCF12 TCFL5 TDP1 TESC TFDP2 TFG TGFBR2 TGIF2 TIMM23 TLE4 TMEM115 TMEM17 TMEM267 TMEM44 TMEM51 TMEM60 TNF TNFAIP1 TNFRSF1A TNFRSF1B TNFRSF4 TNFSF10 TNFSF14 TNRC6A TNS3 TOB1 TOX2 TPM4 TRA2A TRAF4 TRIM13 TRIM21 TRIM66 TSHR TSPAN32 TYROBP UCP2 USP49 VASH2 VIM VPREB1 VPS41 VWCE WDR47 XRCC2 XTBD1 XYLT1 YOD1 YPEL1 YRDC ZBTB34 ZBTB4 ZBTB9 ZC3H12A ZC3H12C ZCCHC7 ZFAND6 ZMAT3 ZMIZ1 ZNF14 ZNF17 ZNF223 ZNF296 ZNF324 ZNF35 ZNF394 ZNF430 ZNF439 ZNF483 ZNF486 ZNF549 ZNF577 ZNF583 ZNF613 ZNF614 ZNF627 ZNF652 ZNF682 ZNF69 ZNF721 ZNF738 ZNF786 ZNF816 ZNFX1 ZRANB2 ZSCAN16 ZSCAN9 ZYX
